Source: Rummagene, which extracts columns of genes from supplementary tables. Genes are given as human symbols even where the study used another organism, and not in the table's order.

Genes (118): FTO, FBXL17, ROBO1, SCFD2, SEMA5A, CMSS1, BBS9, KLHL29, FOXP1, PRKCA, CLASP1, ARID1B, ITFG1, PTPRG, CEP112, UST, PITPNC1, ATXN1, PRKG1, ITPR2, KLF12, PEAK1, CUX1, APBB2, PDE7B, ARB2A, FAF1, RPTOR, WDPCP, NEDD4L, DIS3L2, DYNC2H1, SNX29, JAZF1, ANKS1B, SUPT3H, SH3RF3, COG5, THSD4, DST, FRMPD4, PALM2AKAP2, PARD3B, TOX, LAMA2, ASCC3, HMCN1, MSI2, SETBP1, NBEA, VPS13B, GRIK2, VTI1A, SPIDR, CPQ, SMYD3, PDE4B, STAU2, FMNL2, PTPRK, CDK14, EXOC6B, FARP1, BNC2, ADK, FNDC3B, RBMS3, AFG2A, UTRN, TANC2, SGMS1, IGF1R, RERE, IMMP2L, MACF1, EXOC4, CCDC91, SCAPER, TTC28, NLGN1, PARD3, SLC8A1, RGS7, CACNA2D1, INPP4B, CDC42BPA, UBE2E2, SLIT2, QTMAN, LRBA, SLC4A4, STAG1, PLCB1, PRKCE, MAGI2, ADAMTS6, DPYD, ZFPM2, LDB2, FARS2, TCF12, CEP128, SLC39A11, DLC1, SSH2, UVRAG, SPOCK1, RSRC1, DENND1A, SND1, ARL15, ZBTB20, LPP, KCNQ5, SBF2, ADAMTSL1, TBC1D5, FAM13A
Column: 41467_2020_17448_MOESM6_ESM.xlsx-Supplementary_Table_3-Unnamed_4
Caption: core fragility was mapped (Fig. 2e). There are three large genes at 22q12: TTC28, SYN**3**  Supplementary Data 3

Paper: PMC7367836
